Source: Rummagene, which extracts columns of genes from supplementary tables. Genes are given as human symbols even where the study used another organism, and not in the table's order.

Genes (12): BTLA, CD27, CD274, CD28, CD40, CD80, CD86, CTLA4, ICOS, TNFRSF14, TNFRSF18, TNFSF18
Column: ofab570_suppl_supplementary_table_s1.docx-0-Supplementary_Table_1_Median_Differences_from_Baseline_to_Year_1_in_Controls_and_Cases
Caption: after ART initiation in both cases and controls, while CD28, BTLA, and CD80 increased (**Supplementary Table 1**)  Click here for additional data file

Paper: PMC8826032
